Source: Rummagene, which extracts columns of genes from supplementary tables. Genes are given as human symbols even where the study used another organism, and not in the table's order.

Genes (7): CCNE1, CCNE2, FAM111B, GINS1, GINS2, ORC1, TOPBP1
Column: NIHPP2024.03.25.586715v1-supplement-2.pdf-14-Gene_Name

Genes (7): CHAF1A, DSCC1, FEN1, GRWD1, MCM10, PCNA, RRM2
Column: NIHPP2024.03.25.586715v1-supplement-2.pdf-14-Gene_Name_1

Paper: PMC10996690
